Gene lists read by software from the paper's tables and supplementary files (Rummagene). Names were converted to human gene symbols, whatever the organism studied; row order is not kept.

Genes (11): LALBA, CSN2, SRGN, PAEP, SDS, S100A8, CSN3, TXNIP, TMSB10, FTH1, CSN1S1
Column: 12864_2024_10744_MOESM2_ESM.docx-0-Gene_ID

Paper: PMC11409665
